Paper: PMC4577317
Source: Rummagene, which extracts columns of genes from supplementary tables. Genes are given as human symbols even where the study used another organism, and not in the table's order.

Column: 10-1055-s-0035-1550091.nxml--Distance; 10-1055-s-0035-1550091.nxml--Heights
Caption: 4.6 ± 1.6 mm and the mean maximal height was 6.1 ± 1.7 mm (**Table 2**)  The minimum and maximum heights of the uncinate process from the cranial border of the pedicleC3RightLeftC4C5C6C7TotalAverage
Genes (5): C3, C4A, C5, C6, C7
